Paper: PMC5067590
Source: Rummagene, which extracts columns of genes from supplementary tables. Genes are given as human symbols even where the study used another organism, and not in the table's order.

Column: srep35610-s1.docx-3-Primary_antibody
Caption: Supplementary Information
Genes (6): EPCAM, GAPDH, KRT19, KRT23, KRT7, SIRT1

Column: srep35610.nxml--Gene_name_or_Symbol_1
Caption: to be the most significantly upregulated in AH (P = 7.5 × 10−9) (Supplementary **Table 2**)  Most relevant genes differentially expressed in patients with AH compared with patients with NASHLipocalin 2SLC51BHSPB8ASNSAKR1B10LOXL4RRM2NQO1MOXD1CH25HSPINK1LatexinTIMP1SERPINE2OsteopontinMMP7PDZK1IP1EPCAMTACSTD2DCDC2
Genes (17): AKR1B10, ASNS, CH25H, DCDC2, EPCAM, HSPB8, LOXL4, MMP7, MOXD1, NQO1, PDZK1IP1, RRM2, SERPINE2, SLC51B, SPINK1, TACSTD2, TIMP1
